Paper: PMC3620502
Source: Rummagene, which extracts columns of genes from supplementary tables. Genes are given as human symbols even where the study used another organism, and not in the table's order.

Column: fnana-07-00002.nxml--Gene
Caption: transcripts. Imprinting status was determined for 49 differentially expressed genes at www.geneimprint.com (see Table **A1**)  Selection statistics for imprinted neurogenic genes in human and mouseC10orf93C16orf57CDK4COPG2DIRAS3E2F7FERMT2GABRA5GATMGLI3HES1HSPA6HTR2AIMPACTL3MBTL4LDB1MESTNKAIN3NTMOTX1PEG3PEX10PRDM16PRIM2PTPN14RB1SALL1SDHDSGCESNURFSOX8UBE3AUSF1ZFP36L2AXLCDKN1CDLX5PON2ERBB3FMR1SYCP3Atp10aGabrb3Grb10NnatOsbpl5Peg10Peg12Plagl1SnrpnUsp29
Genes (41): GABRA5 PEX10 DIRAS3 IMPACT AXL PTPN14 FERMT2 HTR2A SGCE MEST SYCP3 USB1 PRDM16 CFAP46 PRIM2 NKAIN3 SNURF ERBB3 GATM UBE3A NTM GLI3 USF1 L3MBTL4 FMR1 ZFP36L2 CDKN1C DLX5 LDB1 COPG2 HSPA6 SOX8 PON2 PEG3 E2F7 OTX1 RB1 HES1 CDK4 SDHD SALL1
